Paper: PMC6010343
Gene lists read by software from the paper's tables and supplementary files (Rummagene). Names were converted to human gene symbols, whatever the organism studied; row order is not kept.

Column: elife-33480-supp16.txt--gene
Caption: (H4) for one gene, NOL10 (posterior probability of colocalization 0:54, Figure 5—figure supplement 5, **Supplementary file 16**)  Colocalization analysis of response-eQTL and ACT GWAS.gene: Ensembl gene id. snps: number of SNPs tested. PP.H0.abf: posterior probability of no association. PP.H1.abf: posterior probability of GWAS association only. PP.H2.abf posterior probability of reQTL only. PP.H3.abf: posterior probability of GWAS variant and reQTL being independent. PP.H4.abf: posterior probability of GWAS and reQTL colocalizing to the same variant.fa
Genes (41): ACOT13 AKAP11 AKAP13 ARHGEF3 ARL16 C6orf120 CDC16 CEP43 COQ3 CTNND2 DHFR DRC8 DYRK4 EML4 ENPP5 FAM171B GSTZ1 HSD17B12 IFNAR2 IL10RB LONP1 METTL15 MSH2 NOL10 NPHP3 PCM1 PFKFB2 POLG RAB27A SKIC3 SLC27A6 SLC9A3 SMUG1 SNX1 SPPL2A STYX SVBP TAMM41 VAPB WDR59 ZFAT

Column: elife-33480-supp13.txt--gene; elife-33480-supp13.txt--hugo
Caption: in normalized troponin level can be explained by the genetic component of 102 genes (**Supplementary file 13**)  Optimal lasso model predicting normalized troponin level from the component of gene expression predictable from genotype.Troponin level was normalized to be zero-mean and unit-variance across individuals at each concentration. gene: Ensembl gene id. hugo: HUGO approved gene symbol. beta: regression coefficient from lasso
Genes (102): ADGRE5 APH1A ASCC2 AURKAIP1 CACNA1S CARF CBLN2 CD274 CDON CELSR1 CERS6 CKM CLDND1 CNPY4 COL19A1 COL23A1 COL2A1 COMMD7 COMT CRADD CRELD2 CRYM CRYZ DAPP1 DERL3 DNER DPCD EEF1A1 ETS1 FAM234B FKBP14 FRAS1 GBP4 GOLGA7 GOLGA8B HIF1AN HNRNPK HSD17B12 IDH1 KCNMA1 KDELR1 KIAA0319 LAMA2 LAMB3 LRP2 LYNX1 MAP2 MLYCD MMP16 MRPS24 MT3 MTMR2 MYH3 MYOM2 NCAPG2 NDUFAF1 NDUFV3 NEBL NEGR1 NME1 NTM OTOGL P2RX4 P2RX5 PALM2AKAP2 PCDHA2 PDHX PIANP POLR2J PPP1R12B PPP1R1C PTP4A3 QPCT RAC2 RARRES2 RBFOX1 RETREG1 S100A3 SAMM50 SCAMP1 SCARB2 SDF2L1 SDR39U1 SEMA5B SERPINB2 SLC23A2 SLC38A10 SLC39A4 SLC6A6 SLIT2 SNX4 SNX7 SULT4A1 SV2C SVEP1 TSPAN1 TXN UBA7 VAT1 WDTC1 ZMYND11 ZNF429

Column: elife-33480-supp15.txt--gene
Caption: ACT. Using lasso with fixed λ=10−5 the optimal model included 17 genes as features (**Supplementary file 15**)  Optimal lasso model predicting ACT risk from gene expression using previously published data (Burridge et al., 2016).gene: Ensembl gene id. beta: regression coefficient from lasso
Genes (17): A4GALT ANKRD40 ARG2 DPH2 ENTPD7 FBXO6 H6PD ITGB3BP MIF4GD MYSM1 NEMP1 NEMP2 NFATC4 OAZ3 RFX7 SGK3 UBTD1

Column: elife-33480-supp12.txt--gene
Caption: cross validated (LOOCV) lasso (Tibshirani, 1996) respectively. The optimal lasso model included 118 genes (**Supplementary file 12**)  Optimal lasso model predicting normalized troponin level from gene expression.Troponin level was normalized to be zero-mean and unit-variance across individuals at each concentration. gene: Ensembl gene id. hugo: HUGO approved gene symbol. beta: regression coefficient from lasso
Genes (113): ADA2 ADAP1 ANKRD18B ARMC2 C19orf33 C7 CCDC150 CCR10 CDK11A CFAP46 CHKA CHMP4C COCH COLEC11 CRYZ CX3CL1 DEAF1 DIS3L2 DNAAF10 DNAAF3 DOCK2 DOK3 DTNB ELAPOR2 FGF7 GCHFR GHR GM2A GNG11 GPHRA GPHRB GPR17 GTF2IRD2B HEBP2 HIBCH HOGA1 HSD17B11 IFIT1 ITGA10 ITGA9 KCNN1 KLHDC4 KLHL17 KLHL2 LAMB2 LAT LINC02210-CRHR1 LNPK LYNX1 MAGED1 MCF2L2 METTL22 MFSD11 MGAT5 MXRA8 MYOM2 NOL12 NOMO3 NTRK3 NUDT17 ODR4 ORMDL3 OSGEPL1 PALM3 PC PCDHA12 PCDHB5 PDCD2 PIGF PLCB4 PNMA3 POLR3G PRMT3 PRR11 PTGS1 RAB38 RHBDL1 RIPOR3 ROBO3 RPS16 RPS17 RPS29 RPS6KL1 S100A1 SEPTIN4 SFRP2 SLC16A3 SLC2A11 SLC39A7 SLC6A16 SLC9A7 SMAGP SNX22 SPON1 STAC STAR STX1A SUMO3 SV2C TMEM128 TMEM176A TMEM179 TMEM218 TMEM86B TRIM17 TSNAXIP1 UPF3B UPK1B WARS1 WNK4 ZFP28 ZNF547 ZNF738

Column: elife-33480-supp12.txt--hugo
Genes (107): ADA2 ADAP1 ANKRD18B ARMC2 C19orf33 C7 CCDC150 CCR10 CDK11A CFAP46 CHKA CHMP4C COCH COLEC11 CRYZ CX3CL1 DEAF1 DIS3L2 DNAAF10 DNAAF3 DOCK2 DOK3 DTNB ELAPOR2 FGF7 GCHFR GHR GM2A GNG11 GPHRA GPHRB GPR17 GTF2IRD2B HEBP2 HIBCH HOGA1 HSD17B11 IFIT1 ITGA10 ITGA9 KCNN1 KLHDC4 KLHL17 KLHL2 LAMB2 LAT LINC02210-CRHR1 LNPK LYNX1 MAGED1 MCF2L2 METTL22 MFSD11 MGAT5 MXRA8 MYOM2 NOL12 NOMO3 NTRK3 NUDT17 ODR4 ORMDL3 OSGEPL1 PALM3 PC PCDHA12 PCDHB5 PDCD2 PIGF PLCB4 PNMA3 POLR3G PRMT3 PTGS1 RAB38 RHBDL1 RIPOR3 ROBO3 RPS17 RPS29 S100A1 SEPTIN4 SFRP2 SLC16A3 SLC2A11 SLC39A7 SLC6A16 SLC9A7 SMAGP SNX22 SPON1 STAC STAR STX1A SUMO3 SV2C TMEM128 TMEM176A TMEM179 TMEM218 TRIM17 TSNAXIP1 UPF3B UPK1B WARS1 WNK4 ZNF738
